Paper: PMC7982650 (part 3 of 45)
Source: Rummagene, which extracts columns of genes from supplementary tables. Genes are given as human symbols even where the study used another organism, and not in the table's order.

Column: Data_Sheet_2.xlsx-Table_S4-Unnamed_3
Caption: (Ishigaki et al., 2020). The details of the two GWAS data are provided in **Supplementary Table 1**  Click here for additional data file
Genes (2019): A2M, A4GALT, ABCC9, ABI2, ABI3BP, ABTB1, ACADVL, ACAN, ACAP3, ACHE, ACKR4, ACTA2, ACTB, ACTG1, ACTG2, ACTN1, ACTN4, ACTR10, ACTR1A, ACTR1B, ACTR3, ACVRL1, ACYP1, ADAM12, ADAM19, ADAM33, ADAM9, ADAMTS1, ADAMTS10, ADAMTS12, ADAMTS15, ADAMTS2, ADAMTS4, ADAMTS5, ADAMTS9, ADAMTSL2, ADAMTSL3, ADAP2, ADCY3, ADCY5, ADCY6, ADD1, ADD3, ADGRA2, ADGRB3, ADGRD1, ADGRF5, ADGRL3, ADIRF, ADISSP, ADRA2A, ADRA2B, ADRB1, AEBP1, AEBP2, AEN, AFAP1, AFAP1L2, AGAP1, AGAP2, AGRN, AGTR1, AHCYL1, AHDC1, AHI1, AHNAK, AK3, AK5, AKAP12, AKAP6, AKT3, AKTIP, ALDH18A1, ALDH1A3, ALDH1L2, ALDOA, ALG9, ALKBH5, AMIGO2, AMOTL1, AMPH, ANGPT1, ANGPT2, ANGPT4, ANGPTL1, ANGPTL2, ANGPTL4, ANK2, ANK3, ANKRD10, ANKRD36C, ANKRD50, ANKS1B, ANO1, ANTXR1, ANTXR2, ANXA11, ANXA5, ANXA6, AOC3, AOPEP, AP2A1, AP2M1, AP3M2, AP3S1, AP4S1, APBB1, APBB2, APCDD1, APLNR, APOD, APOLD1, APP, ARB2A, ARF4, ARFGAP3, ARFIP1, ARGLU1, ARHGAP1, ARHGAP10, ARHGAP15, ARHGAP17, ARHGAP24, ARHGAP26, ARHGAP29, ARHGAP42, ARHGAP44, ARHGDIB, ARHGEF10, ARHGEF12, ARHGEF17, ARHGEF2, ARHGEF25, ARHGEF7, ARID5A, ARID5B, ARL1, ARL13B, ARL2, ARL2BP, ARL3, ARLN, ARPC1A, ARPC2, ARSJ, ARSK, ART4, ASAH1, ASAP1, ASAP2, ASH1L, ASPA, ASPN, ASTN1, ATAD1, ATF3, ATF4, ATL1, ATN1, ATP10A, ATP10D, ATP1A2, ATP1B2, ATP2B4, ATP6V1E1, ATP6V1G2, ATXN3, AVPR1A, AXL, B3GALNT1, B3GNT2, B3GNT9, B4GAT1, BACE2, BATF3, BBIP1, BBX, BCAM, BCAP29, BCAR1, BCAS3, BCL2L1, BCL2L2, BCL6, BCL7C, BCLAF1, BDH2, BHLHE22, BICC1, BMERB1, BMP1, BMP2, BMP5, BMPR1A, BMPR2, BNIP3L, BOC, BPI, BRD3, BRK1, BRMS1L, BSG, BST1, BST2, BTF3, BTG2, BTG3, BTNL9, C11orf58, C11orf96, C12orf57, C14orf180, C19orf81, C1GALT1C1L, C1QTNF1, C1QTNF2, C1QTNF4, C1QTNF5, C1QTNF6, C1QTNF7, C1R, C1S, C1orf122, C1orf198, C1orf21, C1orf216, C1orf54, C2CD2, C2orf81, C3orf70, C5orf15, C5orf24, C5orf46, C7, C8orf48, C8orf58, C8orf88, C9orf153, CA4, CABCOCO1, CABIN1, CABP1, CACNA1A, CACNA1C, CACNA1H, CACNA2D1, CACNB2, CACNB3, CALCOCO2, CALD1, CALHM2, CALHM5, CALM1, CALM2, CALU, CAMK1, CAMK1G, CAMK2G, CAMK2N1, CAMLG, CAMTA2, CAP1, CAP2, CAPN2, CARMIL1, CASQ2, CAV1, CAV2, CAVIN1, CAVIN3, CBFA2T3, CBLN1, CBX6, CBY1, CC2D2A, CCBE1, CCDC102A, CCDC102B, CCDC146, CCDC184, CCDC3, CCDC68, CCDC74A, CCDC8, CCDC80, CCDC82, CCDC85B, CCDC92, CCL11, CCL19, CCL2, CCL21, CCL8, CCN1, CCN2, CCN4, CCN5, CCND1, CCND2, CCND3, CCNDBP1, CCNI, CCPG1, CCR10, CCSER2, CD151, CD248, CD276, CD36, CD59, CD63, CD9, CDC42BPA, CDC42EP1, CDC42EP4, CDC42EP5, CDC50A, CDH11, CDH13, CDH19, CDH26, CDH6, CDIPT, CDK8, CDKL1, CDKN1A, CDR2L, CDS2, CEBPD, CEND1, CENPP, CEP126, CEP290, CEP57L1, CEP85L, CEP89, CERCAM, CERS5, CFAP300, CFAP36, CFAP97, CFL2, CHD6, CHD9, CHMP3, CHMP5, CHN1, CHPF, CHRD, CHST1, CHST14, CHST2, CHST3, CHSY1, CHSY3, CHURC1, CIBAR1, CIRBP, CIRSR, CKAP4, CKMT2, CLDN11, CLDND1, CLEC11A, CLEC18A, CLEC18B, CLIC1, CLIC4, CLIP3, CLK4, CLMN, CLMP, CLOCK, CLSTN1, CLSTN2, CLTB, CMTM3, CNN1, CNN2, CNN3, CNNM2, CNOT12, CNPY4, CNR1, CNRIP1, CNTN4, COBLL1, COL10A1, COL11A1, COL12A1, COL13A1, COL14A1, COL15A1, COL16A1, COL18A1, COL1A1, COL1A2, COL21A1, COL25A1, COL3A1, COL4A1, COL4A2, COL4A4, COL5A1, COL5A2, COL5A3, COL6A1, COL6A2, COL6A3, COL8A1, COL9A1, COLEC10, COLEC11, COMMD6, COMP, COMT, COPS4, COPS7A, COPS8, COQ10B, CORIN, CORO6, COX4I2, COX7A1, COXFA4L2, CPA6, CPE, CPED1, CPM, CPQ, CPT1C, CPXM1, CPXM2, CREB3L1, CREB3L2, CREB5, CRIM1, CRIP1, CRIP2, CRISPLD2, CRK, CRMP1, CRTAP, CRTC3, CRYAB, CRYZL1, CSDC2, CSF1, CSNK1A1, CSNK1E, CSPG4, CSRNP3, CSRP1, CSRP2, CST1, CST2, CTBP2, CTDSP1, CTDSP2, CTDSPL, CTHRC1, CTNNA1, CTNNA3, CTSK, CTSO, CTXN1, CUEDC2, CXCL12, CXCL14, CYB5R3, CYBRD1, CYGB, CYP1B1, CYP4X1, CYP7B1, CYSLTR2, CYSTM1, CYTH2, CYTH3, CZIB, DAAM1, DAAM2, DACH1, DACT1, DACT3, DAPK3, DBN1, DCBLD1, DCBLD2, DCLK1, DCLK2, DCLK3, DCN, DCTD, DCTN1, DCTN2, DCTN3, DCTN6, DDR2, DDX5, DDX50, DEF8, DEGS1, DENND2A, DENND2B, DENND5A, DEPP1, DES, DGKG, DGKH, DIMT1, DIO2, DIXDC1, DKK3, DLC1, DLG4, DLGAP4, DMPK, DMWD, DNAJB4, DNAJB5, DNAJC18, DNAJC27, DNM1L, DOCK1, DOCK6, DOK5, DOK6, DORIP1, DPT, DPYSL2, DPYSL3, DRC12, DSE, DSEL, DST, DSTN, DTWD1, DTX3, DUSP14, DUSP26, DUT, DVL2, DYNC1I2, DYNC1LI2, DYNC2H1, DYNC2I1, DYNLL1, DYNLT1, DZIP1, DZIP1L, EBF1, EBF2, ECE1, ECM1, ECM2, ECRG4, EDIL3, EDNRA, EDNRB, EEA1, EEF1A1, EEF2, EFEMP1, EFEMP2, EFHC1, EFHD1, EFNB3, EFS, EGFLAM, EGR1, EHD1, EHD2, EHD3, EID1, EIF1B, EIF2AK2, EIF2B2, EIF3L, EIF4A1, EIF4A2, EIF4G2, EIF5A, ELAPOR2, ELN, ELOVL4, EMILIN1, EMP1, EMP2, ENAH, ENC1, ENDOD1, ENG, ENO2, ENOX1, ENPEP, ENTPD1, EPAS1, EPB41L1, EPB41L2, EPB41L4A, EPHA2, EPHA3, EPHX3, EPN2, EPOR, EPS8, EPS8L1, ERGIC2, ERH, ERICH4, ERLEC1, ESAM, ESD, ESYT2, ETV1, EVA1B, EVA1C, EVI5, EXT2, EXTL2, F2R, F2RL2, F3, FABP4, FABP5, FADS3, FAIM, FAM114A1, FAM131A, FAM133B, FAM13C, FAM162B, FAM180A, FAM204A, FAM228A, FAM228B, FAM229B, FAM234A, FAM241A, FAM3C, FAM53C, FAM81A, FAM89B, FAP, FARP1, FAS, FAT1, FAT3, FBLIM1, FBLN1, FBLN2, FBLN5, FBN1, FBXL12, FBXL13, FBXL3, FBXL5, FBXO21, FBXO3, FBXO32, FBXO8, FER, FERMT2, FEZ1, FGF1, FGF7, FGFR1, FHL2, FHL3, FHL5, FHOD1, FIBIN, FIGN, FILIP1, FILIP1L, FJX1, FKBP10, FKBP14, FKBP1A, FKBP1B, FKBP7, FKBP9, FLYWCH2, FMO2, FMOD, FN1, FNDC1, FOS, FOSB, FOXC1, FOXC2, FOXF1, FOXF2, FOXK1, FOXL1, FOXP1, FOXS1, FRAS1, FRMD3, FRMD4A, FRMD6, FRY, FRZB, FSTL1, FSTL3, FUS, FXYD6, FYTTD1, FZD10, FZD7, GABARAPL2, GABBR1, GABRD, GADD45B, GALNT11, GALNT14, GALNT16, GAS1, GAS6, GATA6, GBP2, GDF11, GDF7, GEM, GFPT1, GFPT2, GGT5, GINM1, GJA4, GJA5, GJC1, GLG1, GLI2, GLI3, GLIPR2, GLIS2, GLIS3, GLRB, GLT8D2, GNA11, GNAI1, GNB4, GNG11, GNG12, GNL1, GNPDA2, GOLGB1, GOLIM4, GORASP2, GPAT2, GPATCH8, GPBAR1, GPC1, GPC6, GPR153, GPR161, GPR162, GPR176, GPR20, GPR4, GPRC5A, GPX3, GPX7, GPX8, GRAMD2B, GRID1, GRIP2, GRK5, GSC, GSN, GSTM3, GSTM5, GSTP1, GSTT2B, GTF2F1, GUCY1A1, GUCY1A2, GUCY1B1, GYG1, H2AJ, HACD1, HAND2, HAPLN2, HAPLN3, HARS1, HAS1, HAS2, HCFC1R1, HDAC2, HDAC5, HDAC7, HDDC2, HEG1, HES1, HES4, HEXIM1, HEY1, HEY2, HEYL, HGF, HHIP, HIC1, HIF1A, HIGD1B, HIP1, HIPK2, HK1, HLX, HMBOX1, HMCN1, HMG20B, HMGB1, HMOX2, HNRNPA0, HNRNPA1, HNRNPDL, HNRNPH3, HNRNPM, HOOK3, HOPX, HOXA3, HOXA4, HOXB2, HOXB3, HOXB4, HOXB5, HP1BP3, HRC, HSD11B2, HSPA12A, HSPA2, HSPB1, HSPB2, HSPB6, HSPB7, HSPB8, HTR1F, HTR2B, HTRA1, HTRA3, HYCC1, IAH1, ICMT, ID1, ID3, ID4, IFFO1, IFI16, IFI27L2, IFIT2, IFIT3, IFITM1, IFITM2, IFITM3, IFRD1, IFT38, IFT43, IFT52, IFT57, IFT81, IGDCC4, IGF1R, IGF2, IGFBP4, IGFBP5, IGFBP6, IGFBP7, IKBIP, IL17B, IL1R1, IL33, IL33R, IL34, ILK, IMPDH2, INAFM1, ING1, INHBA, INKA2, INMT, INPP4B, INPP5A, INPP5K, INTS6, IP6K2, IQCK, IRAG1, ISCU, ISLR, ISYNA1, ITFG1, ITGA1, ITGA10, ITGA11, ITGA2, ITGA3, ITGA7, ITGA8, ITGAV, ITGB1, ITGB1BP1, ITGB3, ITGB5, ITGBL1, ITIH5, ITM2C, ITPR1, ITPRIPL2, JADE1, JAG1, JAK1, JAM3, JMJD8, JPH2, JUN, JUNB, KALRN, KANK2, KAT6B, KAZN, KCNA5, KCNAB1, KCNB1, KCNC4, KCNE4, KCNJ8, KCNK17, KCNK3, KCNMB1, KCNMB4, KCNQ3, KCNS3, KCTD1, KCTD10, KCTD11, KCTD9, KDELR3, KHDRBS1, KHDRBS3, KIAA0040, KIAA1755, KIF17, KIF3A, KIF5B, KIF5C, KIF7, KIFBP, KIRREL1, KITLG, KLC1, KLF12, KLF9, KLHDC8B, KLHL23, KLHL42, KNOP1, KRABD1, KRT17, L3MBTL3, LAMA2, LAMA3, LAMA4, LAMA5, LAMB1, LAMB2, LAMC1, LAMC3, LAPTM4A, LARP7, LASP1NB, LATS2, LAYN, LBH, LCA5, LDAF1, LDB2, LDB3, LDHB, LDLRAD3, LEPROT, LGALS1, LGALS3BP, LGALSL, LGI2, LGI4, LGR6, LHFPL6, LHX2, LIFR, LIMA1, LIMS1, LIMS2, LINGO1, LIX1L, LLGL1, LMCD1, LMNA, LMO4, LMOD1, LNP1, LONRF1, LOX, LOXL1, LOXL2, LOXL3, LPAR1, LPL, LPP, LRATD1, LRP10, LRP12, LRRC10B, LRRC17, LRRC32, LRRC49, LRRC4B, LRRC4C, LRRC8A, LRRCC1, LRRFIP2, LSAMP, LSM1, LTBP1, LTBP2, LTBP4, LUC7L, LUC7L3, LUM, LURAP1L, LUZP1, LXN, LYPD1, LZTS1, LZTS2, MACF1, MAFF, MAFK, MAGEF1, MAGI2, MAMDC2, MAML2, MAP1A, MAP1B, MAP1LC3A, MAP2, MAP3K6, MAP3K7CL, MAP4, MAP4K4, MAP4K5, MAP7D1, MAP9, MAPK10, MAPK3, MAPRE1, MAPRE2, MAPRE3, MARCKSL1, MARK1, MARVELD1, MATCAP1, MATN3, MBIP, MBNL2, MBOAT2, MBTPS1, MCAM, MCRIP1, MDFI, MDGA1, MDP1, ME3, MED21, MEDAG, MEF2C, MEF2D, MEGF6, MEIS1, MEIS2, MEIS3, MEOX2, MEST, METTL9, MEX3B, MFAP2, MFAP4, MFGE8, MGP, MGST3, MICAL1, MICAL2, MICALL2, MICU3, MIER1, MIF, MINDY2, MINDY3, MLF1, MLLT11, MLLT3, MMP11, MMP14, MMP2, MMP23B, MOB3B, MOCS1, MOK, MORF4L1, MORN4, MOXD1, MPG, MPHOSPH8, MPRIP, MRC2, MRGPRF, MRPL32, MRTFA, MRTFB, MSANTD2, MSC, MSI1, MSRB3, MSX1, MT1A, MT1E, MT1M, MT2A, MTCL2, MTHFD2, MTMR2, MTUS1, MUS81, MUSTN1, MXRA7, MXRA8, MYADM, MYC, MYH10, MYH11, MYH9, MYL12A, MYL3, MYL4, MYL6, MYL6B, MYL9, MYLIP, MYLK, MYO10, MYO1B, MYO1C, MYO1D, MYO1E, MYO9A, MYOCD, MYOF, MYOZ1, N4BP2L2, NAB1, NALCN, NAP1L1, NAP1L5, NAV1, NBL1, NCALD, NCBP3, NCK2, NCKAP1, NCKAP5L, NCKIPSD, NCOA7, NCOR1, NDC80, NDN, NDRG2, NECTIN1, NEK1, NEMF, NEO1, NES, NEURL1B, NEXN, NFASC, NFATC4, NFIA, NFIB, NFIC, NFIX, NFU1, NGF, NGFR, NGRN, NIBAN1, NIBAN2, NID1, NID2, NLGN2, NLRP1, NMD3, NME3, NME4, NMNAT2, NMUR1, NNMT, NOL3, NOP53, NOSTRIN, NOTCH3, NPDC1, NPNT, NPR2, NPY1R, NR2F1, NR2F2, NR4A1, NRARP, NREP, NRGN, NRIP2, NRP1, NRSN2, NRXN3, NSRP1, NT5C3B, NT5DC2, NTF3, NTM, NTN4, NTRK2, NTRK3, NUCKS1, NUDT4, NUMBL, NUTF2, NXF1, NXN, NXPH3, NXPH4, OAT, OAZ2, OBSL1, ODAD3, OGN, OLFM1, OLFML1, OLFML2A, OLFML2B, OLFML3, OMD, OPTN, OR51E1, OSBPL1A, OSBPL5, OSBPL8, OSBPL9, OSMR, OSTC, OXR1, P2RY14, P3H1, P3H2, P3H3, P3H4, P4HA2, P4HA3, PABIR1, PACSIN2, PACSIN3, PAG1, PALLD, PAM, PAMR1, PAPPA, PARD3B, PARD6G, PARM1, PARVA, PAWR, PBX1, PBXIP1, PCBP3, PCDH18, PCDH7, PCDHB10, PCDHB12, PCDHB14, PCDHB15, PCDHB16, PCDHB4, PCDHB5, PCDHB7, PCF11, PCGF2, PCM1, PCNP, PCOLCE, PCSK7, PDCL3, PDE10A, PDE1A, PDE1B, PDE1C, PDE3A, PDE4C, PDE5A, PDE8B, PDGFA, PDGFRA, PDGFRB, PDGFRL, PDHB, PDIA5, PDLIM1, PDLIM2, PDLIM3, PDLIM4, PDLIM5, PDLIM7, PDPN, PDS5B, PDZD2, PDZRN3, PDZRN4, PEA15, PEAK1, PEAR1, PELI2, PELO, PFDN1, PFKM, PFN2, PGAP1, PGF, PGM2L1, PGM5, PGR, PHACTR2, PHETA2, PHF23, PHLDA1, PHLDA2, PHLDA3, PHLDB1, PHLDB2, PHYHIP, PI15, PIEZO2, PIGX, PIK3CA, PIN1, PINLYP, PIP4P2, PIP5K1B, PITPNB, PKD1, PKD2, PKDCC, PKIG, PKNOX2, PLA2G5, PLA2R1, PLAC9, PLAGL1, PLAT, PLAU, PLCB4, PLCE1, PLCL1, PLCXD3, PLEKHA4, PLEKHG2, PLEKHG3, PLEKHH2, PLEKHH3, PLEKHO1, PLK2, PLN, PLOD1, PLPP1, PLPP4, PLPPR2, PLPPR4, PLSCR4, PLTP, PLXDC1, PMEPA1, PML, PMP22, PNISR, PNMA1, PNMA2, PODN, PODNL1, POGLUT2, POGLUT3, POLR2J3, POLR3D, POPDC1, POPDC2, POSTN, PPARG, PPDPF, PPFIA2, PPFIBP1, PPIC, PPIL4, PPM1L, PPP1CB, PPP1R12A, PPP1R12B, PPP1R12C, PPP1R14A, PPP1R15A, PPP2CB, PPP2R1A, PPP2R5B, PPP2R5E, PPP3CC, PRCD, PRDM6, PRELP, PRICKLE1, PRICKLE2, PRKAR1A, PRKD1, PRKG1, PRKRA, PRMT1, PROCR, PRR16, PRRC2B, PRRT2, PRRX1, PRSS23, PRSS35, PRTFDC1, PRXL2C, PSD3, PSIP1, PSMC3, PSMD9, PTCH1, PTEN, PTGER3, PTGES3L, PTGIR, PTGIS, PTH1R, PTK2, PTK7, PTMA, PTMS, PTN, PTP4A3, PTPA, PTPN12, PTPN13, PTPN14, PTPN21, PTPN9, PTPRA, PTPRG, PTPRK, PTPRN2, PTPRS, PTTG1IP, PURA, PWWP2A, PXDN, PXDNL, PYGM, PYGO1, PYURF, QPCT, QSOX1, QTMAN, R3HCC1, RAB11B, RAB23, RAB31, RAB34, RAB5A, RAB6A, RAB6B, RABAC1, RABL2B, RAC1, RAP2A, RAPGEF5, RARB, RARG, RASA4, RASAL2, RASD1, RASD2, RASGRP2, RASL11A, RASL11B, RASL12, RASSF1, RBBP6, RBFOX2, RBM20, RBM7, RBMS1, RBMS2, RBMS3, RBP1, RBPMS, RBPMS2, RCAN2, RCN1, RCN2, RCN3, RCSD1, RECK, RECQL, REEP3, REEP5, REM1, REN, RERG, RERGL, REV3L, REXO2, RFTN1, RFTN2, RGL3, RGMA, RGS11, RGS16, RGS4, RGS5, RGS6, RGS7BP, RHBDF1, RHBDL2, RHOBTB3, RHOC, RHOQ, RIC8A, RIIAD1, RIMKLB, RIPOR3, RNASEH2C, RND3, RNF11, RNF122, RNF135, RNF146, RNF150, RNF152, RNF180, RNF24, RNH1, RO60, ROCK1, ROCK2, ROR2, RPAIN, RPL10A, RPL26, RPL3, RPL34, RPL39L, RPS27L, RRAD, RRAGA, RRAS, RSF1, RSL1D1, RSRC2, RSRP1, RSU1, RTN2, RUNX1, RUNX1T1, RUSC1, RWDD1, RXFP1, S100A11, S100A3, S100A6, S1PR3, SAMD11, SAMD14, SASH1, SBDS, SCAMP1, SCARF2, SCD5, SCG2, SCG5, SCN4B, SCN7A, SCOC, SCPEP1, SCRN1, SDC2, SEC22C, SEC23A, SEC24D, SEC31A, SEC63, SELENOM, SELENOW, SEMA3C, SEMA4C, SEMA5A, SEMA5B, SERINC1, SERINC3, SERP2, SERPINE1, SERPINE2, SERPING1, SERPINH1, SERPINI1, SERTAD1, SERTAD3, SETBP1, SFRP1, SFRP4, SFXN3, SGCA, SGCB, SGCD, SGCE, SGIP1, SH2D3C, SH3GLB1, SH3PXD2A, SH3RF1, SH3RF3, SH3YL1, SHISA2, SHISA3, SHPRH, SIRAL2, SIX1, SKA2, SKP1, SLC12A2, SLC12A4, SLC16A12, SLC16A4, SLC22A17, SLC25A12, SLC25A24, SLC25A36, SLC29A1, SLC2A3, SLC2A4, SLC35A1, SLC35F1, SLC37A3, SLC38A11, SLC38A2, SLC39A13, SLC39A6, SLC44A2, SLC45A1, SLC66A3, SLC6A9, SLC71A1, SLC75A1, SLC7A2, SLC8A1, SLC9A1, SLC9D1, SLCO1C1, SLCO3A1, SLFN12, SLIT2, SLIT3, SLMAP, SLN, SMARCB1, SMARCD3, SMC6, SMIM3, SMOC2, SMTN, SMTNL2, SMYD4, SNAI1, SNAI2, SNAPC2, SNAPC3, SNCG, SNRPN, SNX21, SNX31, SOBP, SOCS2, SOCS3, SOCS5, SOD3, SON, SORBS1, SORBS3, SORT1, SOX13, SOX4, SOX5, SOX6, SPAG16, SPAG7, SPARC, SPARCL1, SPART, SPATA18, SPECC1, SPOCK1, SPON2, SPRED1, SPRY1, SPRY2, SPRY4, SPTB, SPTBN1, SPTSSA, SREK1, SRI, SRSF11, SRSF4, SS18, SSB, SSBP2, SSC5D, SSPN, SSRP1, SSTR2, ST3GAL4, ST6GAL2, ST6GALNAC6, STARD13, STAT3, STEAP4, STING1, STK38L, STK39, STMN2, STMN3, STOM, STON1, STRA6, STUM, STX12, STX2, STXBP4, SUCLA2, SULF1, SUSD2, SUSD5, SVEP1, SVIL, SYDE1, SYF2, SYNE1, SYNE2, SYNGAP1, SYNGR1, SYNM, SYNPO, SYNPO2, SYT11, SYTL2, SZRD1, TACC1, TAF6, TAF7, TAGLN, TAGLN2, TANC1, TASP1, TAX1BP3, TBC1D1, TBC1D12, TBCB, TBX2, TBX5, TBXA2R, TCAF1, TCF15, TCF21, TCF25, TCF4, TCF7L2, TCIM, TCTN1, TEAD1, TEAD2, TEAD3, TEAD4, TERF2IP, TESC, TFPI, TGFB1I1, TGFB2, TGFB3, TGFBI, THBS1, THBS2, THBS3, THBS4, THRA, THRAP3, THY1, TIMP2, TIMP3, TIMP4, TINAGL1, TIPE3, TJP1, TLCD5, TLE1, TLE5, TLN1, TMC4, TMED3, TMEM100, TMEM108, TMEM109, TMEM119, TMEM128, TMEM158, TMEM165, TMEM184B, TMEM200A, TMEM200B, TMEM200C, TMEM204, TMEM237, TMEM242, TMEM263, TMEM38B, TMEM43, TMEM45A, TMEM50A, TMEM51, TMEM74B, TMEM87A, TMEM98, TMF1, TMOD1, TMTC1, TMTC3, TMX3, TNC, TNFAIP6, TNFRSF11B, TNFRSF12A, TNFRSF1A, TNFRSF21, TNFSF12, TNN, TNRC6B, TNRC6C, TNS1, TNS2, TNS3, TNXB, TOB2, TOPORS, TOX2, TP53BP1, TP53I11, TPBG, TPGS1, TPM1, TPM2, TPM4, TPPP3, TPST1, TRABD2B, TRAF5, TRAK1, TRAM2, TRAPPC1, TRIB2, TRIL, TRIM13, TRIOBP, TRIP10, TRIP11, TRIP6, TRPC1, TRPC4, TRPC6, TRPV2, TSC22D1, TSHZ3, TSLP, TSPAN12, TSPAN15, TSPAN2, TSPAN3, TSPAN31, TSPAN4, TSPAN5, TSPAN9, TSPYL1, TTC8, TTLL7, TTYH1, TUBA1A, TUBA1B, TUBB3, TUBB4B, TUBB6, TULP3, TUSC1, TUSC3, TWIST1, TWIST2, TWSG1, TXNDC15, UACA, UBA2, UBALD1, UBE2E1, UBE2E2, UBE2E3, UBE2Q2, UFSP2, UGCG, UGGT2, UNC45A, UNC5B, UNC5C, USP2, USP22, UTRN, VAMP2, VASN, VASP, VCAN, VCL, VDAC2, VEZF1, VGLL3, VGLL4, VIM, VIPR1, VIPR2, VKORC1, VLDLR, VPS4A, VSTM4, WASF2, WBP4, WDR1, WDR20, WDR41, WFDC1, WLS, WNT2, WNT6, WTIP, WWTR1, YAF2, YAP1, YBX3, YIPF2, YIPF5, YPEL2, YPEL4, YWHAE, YWHAH, YWHAQ, ZBED5, ZBED6, ZBTB16, ZBTB20, ZBTB38, ZBTB7C, ZBTB8A, ZC2HC1A, ZCCHC24, ZDHHC1, ZEB1, ZEB2, ZFHX3, ZFP36, ZFPM2, ZFYVE21, ZMAT3, ZMYM5, ZNF135, ZNF136, ZNF154, ZNF22, ZNF25, ZNF32, ZNF333, ZNF358, ZNF362, ZNF423, ZNF426, ZNF428, ZNF454, ZNF462, ZNF503, ZNF532, ZNF580, ZNF618, ZNF638, ZNF641, ZNF660, ZNF662, ZNF667, ZNF677, ZNF703, ZNF880, ZP1, ZSCAN18, ZYX

Column: Data_Sheet_2.xlsx-Table_S4-Unnamed_4
Caption: (Ishigaki et al., 2020). The details of the two GWAS data are provided in **Supplementary Table 1**  Click here for additional data file
Genes (1841): AAK1, ABCC1, ABCD2, ABHD10, ABHD17B, ABI1, ABRACL, ABT1, ABTB3, ACAP1, ACD, ACOXL, ACP5, ACP6, ACSS1, ACTB, ACTG1, ACTR1B, ACTR3, ACYP1, ADA, ADAM10, ADAM12, ADAM19, ADAM8, ADAT2, ADD3, ADGRE1, ADGRE5, ADGRF3, ADSS2, ADTRP, AEN, AGAP2, AGPAT5, AHI1, AHSA1, AHSP, AIM2, AIP, AKAP13, AKAP5, AKIRIN2, AKNA, AKTIP, ALDOA, ALKBH5, ALOX5AP, AMD1, AMZ1, ANAPC1, ANAPC15, ANAPC16, ANK1, ANKHD1, ANKRD10, ANKRD12, ANKRD13C, ANKRD36, ANKRD36B, ANKRD36C, ANKRD37, ANKRD44, ANKRD49, ANKRD53, ANKRD55, ANKS1B, ANO9, ANP32A, ANP32B, ANP32E, ANXA2R, ANXA6, AP1G2, AP3M2, AP4B1, APBA2, APBB1, APBB1IP, APOBEC3C, APOBEC3D, APOBEC3F, APOBEC3G, APOBEC3H, AQP3, ARAP2, ARF6, ARG2, ARHGAP11A, ARHGAP11B, ARHGAP15, ARHGAP25, ARHGAP30, ARHGAP45, ARHGAP9, ARHGDIA, ARHGDIB, ARHGEF1, ARHGEF3, ARID3B, ARID4B, ARID5A, ARID5B, ARL4A, ARL4C, ARL6IP1, ARL6IP5, ARL6IP6, ARMH1, ARPC1B, ARPC2, ARPC4, ARPP19, ASB15, ASB2, ASCC1, ASF1A, ASF1B, ASNSD1, ASPHD2, ASPM, ASTE1, ASXL1, ASXL2, ATAD1, ATAD5, ATF7IP, ATG16L1, ATG2A, ATG9B, ATM, ATP1A3, ATP1A4, ATP2A3, ATP5MGL, ATP8A1, ATP8B2, ATXN7, AUH, AURKB, B2M, B3GALT2, B3GAT1, BABAM2, BACC1, BACH1, BAK1, BARD1, BARX2, BATF, BAX, BAZ1A, BBC3, BBLN, BCAS2, BCL11B, BCL2, BCL2L11, BCLAF1, BEND7, BFSP2, BICDL1, BIK, BIN1, BIN2, BIRC3, BIRC5, BLM, BLOC1S2, BMAL1, BMS1, BORA, BORCS5, BPGM, BRCA1, BRD2, BTBD10, BTG1, BTG3, BTLA, BTN2A1, BTN3A1, BTN3A2, BTN3A3, BUB1, BUB1B, BUB3, BZW1, C10orf95, C11orf21, C14orf119, C16orf54, C19orf25, C21orf58, C21orf91, C2CD4C, C2CD4D, C3orf38, C6orf163, C9orf78, CABIN1, CACNA2D4, CACYBP, CALM1, CALM3, CAMK4, CAP1, CAPZA1, CAPZB, CARD11, CARD16, CARD8, CARMIL2, CARNS1, CASP1, CASP2, CASP3, CASP4, CASP8, CASS4, CATSPER3, CBFB, CBLB, CBX5, CBX6, CBX7, CCAR1, CCAR2, CCDC12, CCDC134, CCDC136, CCDC141, CCDC186, CCDC28A, CCDC32, CCDC59, CCDC6, CCDC66, CCDC69, CCDC78, CCDC88C, CCL22, CCM2, CCNA2, CCNB1, CCNB2, CCND2, CCND3, CCNDBP1, CCNF, CCNG2, CCNH, CCNI, CCNI2, CCP110, CCR2, CCR4, CCR5, CCR6, CCR7, CCR8, CCSER2, CCT4, CD101, CD160, CD177, CD2, CD200, CD226, CD247, CD27, CD274, CD28, CD2BP2, CD320, CD37, CD3D, CD3E, CD3G, CD4, CD44, CD48, CD5, CD52, CD53, CD58, CD6, CD69, CD7, CD70, CD79B, CD80, CD82, CD8A, CD8B, CD96, CDC14A, CDC20, CDC37, CDC37L1, CDC42, CDC42SE2, CDC45, CDCA2, CDCA3, CDCA4, CDCA5, CDCA7, CDCA8, CDH16, CDIP1, CDK1, CDK2AP2, CDK5R1, CDK6, CDKL2, CDKL4, CDKN1B, CDKN2D, CDR2, CDT1, CEACAM21, CEBPZ, CELF2, CEMIP2, CEND1, CENPC, CENPE, CENPF, CENPH, CENPK, CENPM, CEP120, CEP128, CEP135, CEP152, CEP55, CEP76, CEP85L, CERK, CERS5, CES4A, CFAP20, CFL1, CFLAR, CGA, CGAS, CHAC2, CHAF1A, CHD1, CHD2, CHD3, CHEK1, CHI3L2, CHIC2, CHMP4A, CHMP7, CHN1, CHORDC1, CHRNA1, CHRNA5, CHST11, CHST12, CHST2, CIB1, CILP2, CIP2A, CIRBP, CKAP2, CKAP2L, CKLF, CKS2, CLEC2B, CLEC2D, CLIC1, CLK1, CLK3, CLMP, CLNK, CLNS1A, CLP1, CLPP, CLSPN, CMC2, CMTM3, CMTM7, CNBD2, CNBP, CNKSR1, CNN2, CNOT6L, CNST, CNTRL, COL9A2, COMMD6, COMMD7, COPB1, COPS2, COPS3, COQ10B, CORO1A, CORO1B, CORO7, COTL1, COX10, COX6B2, CPA5, CPNE1, CPNE7, CRACR2A, CRADD, CREB3L2, CREM, CRIP1, CRLF3, CRTAM, CRY1, CSGALNACT2, CSK, CSNK1G3, CST7, CSTF1, CTLA4, CTSC, CTSV, CTSW, CUL9, CWF19L2, CXCL13, CXCR4, CXCR6, CYB5B, CYFIP2, CYLD, CYP20A1, CYRIB, CYTH1, CYTH4, CYTIP, DAPP1, DBF4, DBNL, DCK, DCP1B, DCP2, DCTN6, DDB2, DDHD1, DDIT4, DDX19B, DDX24, DDX27, DDX39A, DDX5, DDX50, DDX6, DDX60L, DEDD2, DEF6, DENND1C, DENND2D, DENND6B, DEPDC1, DEPDC1B, DGKA, DGKI, DGUOK, DHX36, DIAPH1, DIAPH3, DIP2A, DIRAS3, DLGAP1, DLGAP5, DMTF1, DNAH8, DNAJA1, DNAJA2, DNAJB1, DNAJB14, DNAJB6, DNAJC18, DNAJC9, DNMT1, DOCK10, DOCK2, DOCK8, DOK2, DPF2, DPF3, DR1, DRC2, DTHD1, DUSP10, DUSP11, DUSP16, DUSP2, DUSP4, DUT, DYNC1I2, E2F2, EBI3, EDARADD, EED, EEF2, EHD1, EIF3J, EIF3L, EIF4E, EIF4E3, EIF4G2, EIF5, ELAPOR1, ELF1, EMB, EME1, EML2, EML4, EMP3, ENO1, ENO2, ENTPD1, EPB42, EPC1, EPSTI1, ERH, ERI1, ESCO2, ESR2, ESYT1, ETS1, ETV7, EVC2, EVI2A, EVI2B, EVL, EWSR1, EXOC2, EXOG, EXOSC1, EXOSC8, EXOSC9, EZH2, EZR, FAF1, FAIM2, FAM107B, FAM110A, FAM117A, FAM124B, FAM174B, FAM177A1, FAM184B, FAM24B, FAM53B, FAM78A, FANCA, FANCD2, FANCG, FANCI, FANCL, FANK1, FAS, FBLN7, FBXL16, FBXO15, FBXO33, FBXO34, FBXO5, FBXW7, FCHO1, FCHSD1, FCMR, FCRL3, FEN1, FERMT3, FGD3, FGF22, FGFR1OP2, FHOD1, FIP1L1, FLI1, FLT3LG, FMNL1, FNBP1, FNDC9, FOXO1, FOXP1, FRG1, FRMD4B, FUBP1, FUS, FUT8, FXYD5, FXYD7, FYB1, FYN, G3BP1, G3BP2, GABARAPL1, GABPB1, GALM, GALNT10, GAN, GATA3, GBP2, GBP4, GBP5, GCC2, GCNT1, GCSAM, GDPD5, GEM, GFI1, GGT1, GHRL, GIMAP7, GINS2, GLCCI1, GLIPR1, GLIPR2, GLMN, GLRX, GMFG, GMIP, GNA15, GNG2, GNG8, GNLY, GOLGA7B, GOLGA8A, GOLGA8B, GOLT1B, GPATCH8, GPBP1, GPN1, GPR108, GPR132, GPR171, GPR18, GPR19, GPR65, GPR68, GPRIN3, GPSM3, GPX7, GRAMD1B, GRAMD4, GRAP, GRAP2, GRK6, GRPEL2, GSPT1, GSTM2, GTF2B, GTSE1, GXYLT1, GYPC, GZMA, GZMK, GZMM, H1-3, H1-4, H1-5, H2AC12, H2AC13, H2AC14, H2AC15, H2AC16, H2AC25, H2AX, H2AZ1, H2AZ2, H2BC15, H2BC9, H3-3B, H3-5, H3C8, H4C16, H4C3, H4C9, HACD1, HACD4, HAPLN3, HASPIN, HAT1, HAUS2, HAUS3, HAVCR2, HBP1, HBS1L, HCLS1, HCST, HDAC4, HDIP1, HELB, HELLS, HENMT1, HERC5, HERC6, HERPUD1, HERPUD2, HEXIM1, HIRIP3, HIVEP3, HJURP, HK1, HLA-A, HLA-B, HLA-C, HLA-E, HLA-F, HLA-G, HMCES, HMGB1, HMGB2, HMGN2, HMGN4, HMMR, HMSD, HNRNPA0, HNRNPA1, HNRNPA1L2, HNRNPA2B1, HNRNPA3, HNRNPC, HNRNPDL, HNRNPK, HNRNPLL, HNRNPM, HNRNPR, HNRNPUL1, HOXA1, HOXB2, HPCAL4, HPGD, HPSE, HS3ST3B1, HSF4, HSP90AA1, HSP90AB1, HSPA1A, HSPA1B, HSPA4, HSPA8, HSPD1, HSPE1, HSPH1, HUS1B, HYCC1, ICA1, ICAM3, ICOS, IFFO2, IFI16, IFI27L2, IFITM1, IFITM2, IFNG, IGDCC4, IGFL2, IGFLR1, IK, IKBKE, IKZF1, IKZF2, IKZF3, IKZF4, IL10RA, IL12RB1, IL12RB2, IL16, IL18R1, IL18RAP, IL1R2, IL21, IL21R, IL23A, IL23R, IL26, IL27RA, IL2RA, IL2RB, IL32, IL33R, IL4R, IL7R, ILF2, ILF3, INCENP, ING3, INIP, INPP1, INPP4A, INPP4B, INPP5D, INPP5F, INSL3, IPCEF1, IQGAP1, IRAG2, IRF4, IRF9, ISG20, ISOC1, IST1, ISY1, ITGA4, ITGAE, ITGAL, ITGB2, ITGB7, ITGB8, ITK, ITPKB, ITPRIPL1, IZUMO4, JAK1, JAK3, JAKMIP1, JHY, JMJD1C, JMY, JOSD1, JPT1, JUNB, KANSL2, KAT2B, KAT6B, KATNAL1, KATNB1, KBTBD8, KCNA3, KCNAB2, KCNAB3, KCNK12, KCNN4, KCNQ5, KCTD9, KDM2A, KDM2B, KDM5A, KHDC1, KIAA0040, KIF11, KIF14, KIF15, KIF18A, KIF18B, KIF20A, KIF20B, KIF21B, KIF23, KIF2A, KIF2C, KIFC1, KIR2DL4, KIR3DL2, KLHDC7B, KLHL28, KLK1, KLRB1, KLRG1, KMT2E, KMT5C, KPNA2, KRR1, L1TD1, L3MBTL3, LAG3, LAIR2, LAPTM5, LAT, LAX1, LAYN, LBH, LCK, LCMT1, LCP1, LCTL, LDAF1, LDHB, LEF1, LEPROTL1, LETM2, LFNG, LGALS1, LGALS9B, LIMD2, LINS1, LMNB1, LMOD3, LPAR2, LPCAT4, LPXN, LRBA, LRCH4, LRP2BP, LRP8, LRR1, LRRC37A, LRRC8B, LRRC8C, LRRN3, LSM1, LSM6, LSM7, LSP1, LTA, LTB, LTK, LUZP1, LY6E, LY6G5C, LY75, LYST, MACC1, MAD1L1, MAD2L1, MAF, MAL, MALT1, MAP3K6, MAP4K1, MAP4K2, MAPK13, MAPK1IP1L, MAPKAPK3, MAPRE1, MAST4, MASTL, MAT2B, MB, MBIP, MBNL1, MCF2L2, MCM2, MCM3, MCM5, MCM6, MCM7, MCUB, MDFIC, MDGA1, MED17, MED21, MED27, MED28, MED31, MED4, MEI1, MELK, MEOX1, METTL4, METTL8, METTL9, MFAP1, MFHAS1, MFNG, MFSD6, MICAL2, MIER1, MIS18BP1, MKI67, MKNK1, MLLT3, MLLT6, MMS22L, MND1, MOB3A, MOB4, MORF4L1, MORN3, MPHOSPH8, MPRIP, MPZL3, MRPS6, MSC, MSI2, MTERF4, MTF2, MTFP1, MTFR2, MTHFD2, MUC12, MX1, MYB, MYBL1, MYBL2, MYCBP2, MYCBPAP, MYL11, MYL12A, MYL6, MYO1F, MYO1G, MYO5C, MYT1L, MZB1, MZT1, MZT2A, N4BP1, N4BP2L1, N4BP2L2, NAA50, NAALADL1, NAB1, NABP1, NAP1L1, NAP1L4, NAP1L5, NAPG, NAPSA, NASP, NCALD, NCAM1, NCAPD2, NCAPD3, NCAPG, NCAPH, NCF4, NCK2, NCKAP1L, NCOA5, NCOR1, NCOR2, NCR3, NDC80, NDEL1, NDFIP2, NDUFV2, NEBL, NEDD1, NEFM, NEIL3, NEK10, NEK2, NELL2, NEMP2, NETO2, NF2, NFATC1, NFATC2IP, NFKB2, NGDN, NIBAN1, NICOL1, NIM1K, NINJ2, NIPAL3, NIPAL4, NLRC3, NLRC5, NLRP1, NLRP7, NMB, NMU, NOA1, NOP53, NOP56, NOP58, NPAT, NPIPB5, NPM1, NPPC, NR3C1, NRF1, NSD3, NSG1, NSMCE3, NT5C3A, NTNG2, NTRK1, NTRK2, NUCLEOLIN, NUDT1, NUDT21, NUF2, NUP210, NUP35, NUP37, NUP93, NUP98, NUSAP1, NXPE3, OAS3, OASL, OAZ1, ODAPH, ODF2L, OGA, OGFOD1, OPRM1, ORAI1, ORAI2, ORC6, OST4, OSTF1, OTUB1, OXCT1, OXNAD1, P2RX5, PACS1, PADI4, PAFAH1B1, PAIP2, PAPOLA, PAQR4, PARD6G, PARK7, PARP15, PARP8, PARPBP, PARVG, PASK, PATL2, PBK, PBX4, PBXIP1, PCBP3, PCED1B, PCIF1, PCMT1, PCNA, PCNX2, PCSK7, PCYOX1L, PDCD1, PDCD10, PDCD4, PDCL, PDCL3, PDE3B, PDE4A, PDE4B, PDE4D, PDE6B, PDE7A, PELI1, PELP1, PEX2, PFKP, PFN1, PGAM1, PGAP1, PGM2L1, PHACTR2, PHF11, PHF19, PHF20, PHF5A, PHIP, PHLDA1, PHLDA2, PHTF2, PIK3CD, PIK3CG, PIK3IP1, PIM1, PIM3, PIMREG, PIN1, PINX1, PIP4K2A, PITPNM1, PKHD1L1, PKIA, PKM, PKMYT1, PLA2G2C, PLAGL1, PLAGL2, PLEKHN1, PLGRKT, PLK1, PLK3, PM20D1, PMAIP1, PMCH, PNISR, POC5, POLDIP3, POLR1E, POLR1H, POLR2A, POLR2B, POLR2J2, POLR2J3, POLR3E, POLR3GL, POLR3K, POU2AF1, POU2F2, PPDPF, PPHLN1, PPM1G, PPM1K, PPM1M, PPP1CA, PPP1CB, PPP1R12A, PPP1R16B, PPP1R18, PPP1R2, PPP1R7, PPP2CA, PPP2R2A, PPP2R2B, PPP2R3C, PPP2R5C, PPP3CC, PPWD1, PRDM1, PRDM2, PRDM8, PREP, PRF1, PRKAR1B, PRKCH, PRKCQ, PRKD2, PRMT1, PRMT2, PRMT7, PRMT9, PROB1, PROK2, PROSER3, PRP4K, PRPF38B, PRPSAP2, PRR11, PRR13, PSIP1, PSMB10, PSMB8, PSMB9, PSMD7, PSPC1, PSTPIP1, PTGER2, PTGER4, PTK2B, PTMA, PTP4A3, PTPN1, PTPN13, PTPN2, PTPN22, PTPN4, PTPN7, PTPRC, PTPRN2, PTTG1, PTTG2, PVALB, PVRIG, PXK, PYHIN1, RAB11FIP1, RAB27A, RAB30, RAB35, RAB36, RAB37, RAB5A, RAB8B, RABGAP1L, RAC2, RACGAP1, RAD21, RAD51, RAD54L, RAN, RANBP1, RANBP3, RANGAP1, RANGRF, RAP1A, RAP1B, RAP1GDS1, RASA2, RASA3, RASAL3, RASGEF1A, RASGRF2, RASGRP1, RASSF5, RBM14, RBM19, RBM25, RBM38, RBM39, RBM48, RBM7, RBM8A, RBPJ, RCAN3, RCHY1, RCSD1, REC8, RECQL, REEP2, REL, REM2, RESF1, RFTN1, RGCC, RGL4, RGPD2, RGPD3, RGS1, RGS10, RGS9, RHBDD2, RHNO1, RHOF, RHOG, RHOH, RHOV, RIC3, RIGI, RIOK2, RIPK3, RIPOR2, RIPOR3, RLF, RLN1, RLN2, RMI2, RNASEH2B, RNF125, RNF138, RNF145, RNF167, RNF19A, RNF213, RNF6, RNGTT, RNMT, RNPS1, RORA, RPA1, RPA2, RPA3, RPAIN, RPIA, RPL10A, RPL13, RPL13A, RPL15, RPL18, RPL18A, RPL21, RPL22L1, RPL26, RPL28, RPL3, RPL31, RPL34, RPL36AL, RPL39L, RPL4, RPL41, RPL6, RPL7L1, RPS15, RPS15A, RPS19, RPS2, RPS26, RPS27, RPS27L, RPS29, RPS3, RPS6, RPS6KA5, RPSA, RRM1, RRM2, RSBN1, RSL1D1, RSL24D1, RSRC2, RSRP1, RTKN2, RUMY3, RUNX2, RUNX3, RYR1, S100A4, S100A5, S100A6, S100Z, S1PR4, SAE1, SAFB, SAFB2, SAMD3, SAMD9, SAMD9L, SAMSN1, SAP18, SARAF, SART3, SAXO6, SBNO1, SC5D, SCLT1, SCRG1, SDHAF2, SELENOK, SELENOT, SELENOW, SELL, SELP, SELPLG, SEMA4D, SERPINB9, SERPINE2, SETD2, SF3B1, SF3B2, SFI1, SFT2D1, SGO1, SGO2, SGPP2, SGTB, SH2D2A, SH3BGRL3, SH3BP1, SH3TC2, SH3YL1, SHC4, SHCBP1, SHISAL2A, SHKBP1, SHLD1, SHLD3, SINHCAF, SIRAL2, SIRPG, SIT1, SKA2, SKA3, SKAP1, SLA, SLA2, SLAIN1, SLAMF1, SLAMF6, SLBP, SLC14A2, SLC16A1, SLC25A12, SLC25A19, SLC25A26, SLC25A38, SLC2A3, SLC35E2B, SLC35F2, SLC38A1, SLC3A2, SLC41A1, SLC4A10, SLC6A6, SLC71A1, SLC75A1, SLC7A1, SLC7A5, SLC7A6, SLC7A6OS, SLC9A9, SLCO4A1, SLFN12, SLFN12L, SLFN5, SLTM, SLU7, SMAP2, SMARCA2, SMARCA5, SMC2, SMC3, SMC4, SMCHD1, SMG1, SMPD3, SMU1, SNAI3, SNAP47, SNRNP40, SNRPB, SNRPG, SNRPN, SNW1, SNX20, SNX25, SNX9, SOCS1, SON, SP100, SP110, SP140, SP140L, SP4, SPC24, SPC25, SPN, SPNS3, SPOCK2, SPON1, SPTY2D1, SQOR, SRGAP3, SRGN, SRI, SRPRA, SRRM1, SRSF10, SRSF2, SRSF4, SRSF5, SRSF6, SRSF7, SRSF8, SS18L2, SSBP4, SSRP1, ST8SIA1, ST8SIA4, STAC2, STAM, STAMBPL1, STAT3, STAT4, STAT5A, STAT5B, STIL, STING1, STIP1, STK10, STK17A, STK17B, STK38L, STK4, STMN3, STN1, STX11, STX1A, SUGT1, SUMO2, SUMO4, SUN2, SUPT16H, SUSD3, SV2A, SVOP, SYF2, SYNE2, SYNGAP1, SYNGR3, SYT11, SYTL1, SYTL3, TACC3, TAF1D, TAF7, TAFA1, TAFA2, TAGAP, TAGLN2, TANK, TAP1, TAP2, TARS3, TBC1D10C, TBC1D19, TBC1D31, TBC1D4, TBCC, TBK1, TBX21, TC2N, TCAF2, TCF19, TCF7, TCL1B, TCN1, TCP11L2, TDG, TDP1, TDRD3, TENT5C, TERF2IP, TES, TESC, TESPA1, TG, TGIF2, THADA, THAP1, THEM4, THEMIS, THG1L, THRAP3, TIAM1, TICRR, TIFA, TIGIT, TK1, TLCD5, TLE3, TLE5, TLK1, TMA16, TMA7, TMC6, TMC8, TMED8, TMEM102, TMEM120B, TMEM154, TMEM156, TMEM170A, TMEM184C, TMEM200A, TMEM216, TMEM229B, TMEM243, TMEM273, TMEM43, TMEM50A, TMEM71, TMEM87A, TMEM9B, TMF1, TMPO, TMPRSS11E, TMSB10, TMX1, TNFAIP3, TNFAIP8, TNFRSF10A, TNFRSF13B, TNFRSF18, TNFRSF1B, TNFRSF25, TNFRSF4, TNFRSF8, TNFRSF9, TNFSF14, TNFSF8, TNIK, TNIP2, TNIP3, TNS4, TOGARAM2, TOP2A, TOP6BL, TOPORS, TOR1AIP1, TOX, TOX2, TPM3, TPO, TPRG1, TPX2, TRA2A, TRABD2A, TRADD, TRAF1, TRAF3, TRAF3IP3, TRAF5, TRAPPC1, TRAT1, TRIB2, TRIM13, TRIM22, TRIM38, TRIM46, TRIM59, TRIM61, TRIM69, TRIP13, TRMT6, TRPS1, TSC22D4, TSHR, TSPAN13, TSPAN14, TSPAN17, TSPAN32, TSPAN5, TTC19, TTC39B, TTF2, TTN, TUBA1A, TUBA3D, TUBA3E, TUBA4A, TUBB4B, TUBD1, TULP4, TVP23B, TXNDC15, TYMS, TZMP1, U2AF1L4, UBAP1, UBASH3A, UBASH3B, UBB, UBC, UBE2B, UBE2C, UBE2D2, UBE2D3, UBE2I, UBE2L3, UBE2N, UBE2S, UBE2T, UBR5, UBR7, UCP2, UGP2, UHRF1, UHRF2, UNC13D, USP10, USP15, USP20, USP47, UTS2, UXS1, VAMP1, VAMP2, VAMP4, VAV1, VAV3, VCF1, VCP, VCPKMT, VDR, VILL, VPS37B, VRK1, WBP11, WDHD1, WDR1, WDR20, WDR33, WDR53, WDR54, WDR74, WDR76, WHRN, WIPF1, WNT10A, WWP2, XCL1, XCL2, XKR6, XRCC5, XRCC6, XYLT1, YAF2, YIPF5, YPEL5, YWHAB, YWHAZ, ZACN, ZAP70, ZBED2, ZBP1, ZBTB1, ZBTB24, ZBTB25, ZBTB32, ZBTB38, ZBTB43, ZC2HC1A, ZC3H12A, ZC3H12D, ZC3H7A, ZC3H8, ZC3HAV1, ZDBF2, ZDHHC6, ZEB1, ZFP36L2, ZFP57, ZFYVE28, ZG16B, ZMYM2, ZMYM5, ZNF101, ZNF14, ZNF184, ZNF195, ZNF211, ZNF235, ZNF257, ZNF266, ZNF267, ZNF292, ZNF317, ZNF331, ZNF350, ZNF391, ZNF394, ZNF410, ZNF430, ZNF483, ZNF490, ZNF564, ZNF589, ZNF622, ZNF675, ZNF683, ZNF688, ZNF695, ZNF699, ZNF708, ZNF773, ZNF778, ZNF791, ZNF80, ZNF829, ZNF831, ZNF880, ZNF92, ZNG1B, ZNRF1, ZSWIM3, ZWILCH, ZWINT
